Paper: PMC10602695 (part 3 of 3)
Gene lists read by software from the paper's tables and supplementary files (Rummagene). Names were converted to human gene symbols, whatever the organism studied; row order is not kept.

Column: Table_1.XLSX-20_MousePWAS_positive-Unnamed_5
Caption: a final data matrix of 3,368 proteins measured across 70 total samples (Figure 1, **Supplementary Tables 1**)  Click here for additional data file
Genes (16): NIPSNAP1, AP3D1, MAP2, CTNND2, AGPAT1, NUMBL, GPX4, CAPZB, HSP90B1, AKAP5, OLFM1, RPL13, RPL18A, TIMM44, FBXL16, KALRN

Column: Table_1.XLSX-20_MousePWAS_positive-Unnamed_6
Caption: a final data matrix of 3,368 proteins measured across 70 total samples (Figure 1, **Supplementary Tables 1**)  Click here for additional data file
Genes (16): SNAP25, FXYD7, NT5DC3, C12orf57, MTX2, ATP1B2, ALDH1A1, COX4I1, SLC4A10, EIF1, ATXN10, ECHS1, TMEM65, GNAI1, DLD, KHDRBS1

Column: Table_1.XLSX-20_MousePWAS_positive-Unnamed_7
Caption: a final data matrix of 3,368 proteins measured across 70 total samples (Figure 1, **Supplementary Tables 1**)  Click here for additional data file
Genes (16): BSN, RHOB, ACAD9, PI4KA, GAD1, ROMO1, FTH1, TCP11L1, GNAI2, CORO2B, NHERF1, LONP1, IPO5, DBT, SIPA1L1, EPS15L1

Column: Table_1.XLSX-20_MousePWAS_positive-Unnamed_8
Caption: a final data matrix of 3,368 proteins measured across 70 total samples (Figure 1, **Supplementary Tables 1**)  Click here for additional data file
Genes (16): IMMT, RPL26, IARS2, HPCA, PPP1R9B, CORO1A, FERMT2, MAP1B, RAB3B, GAD2, GYS1, SERPINE2, EPM2AIP1, SEC31A, CDK5, TTC7B

Column: Table_1.XLSX-20_MousePWAS_positive-Unnamed_9
Caption: a final data matrix of 3,368 proteins measured across 70 total samples (Figure 1, **Supplementary Tables 1**)  Click here for additional data file
Genes (15): ENSA, ATAD1, PDHA1, TIMM10, SYNGAP1, RTN4, ABHD12, PPP1CA, LRPPRC, L2HGDH, SCN2B, VGF, UBAP2L, STK39, AP1S1

Column: Table_1.XLSX-20_MousePWAS_positive-Unnamed_10
Caption: a final data matrix of 3,368 proteins measured across 70 total samples (Figure 1, **Supplementary Tables 1**)  Click here for additional data file
Genes (15): UGGT1, TIMM13, CACNG3, RPH3A, GABRA1, NDUFB7, TCEAL5, MPC2, TIMM8B, STX1A, AHCYL1, MGST3, HPCAL1, TTYH1, INF2

Column: Table_1.XLSX-20_MousePWAS_positive-Unnamed_11
Caption: a final data matrix of 3,368 proteins measured across 70 total samples (Figure 1, **Supplementary Tables 1**)  Click here for additional data file
Genes (14): ATP1A3, PDE4B, RPL4, RPS15, TUFM, VAPB, BTF3L4, EPB41L3, MTFP1, HADHA, CTNNB1, MGLL, SRGAP2C, CPLX2

Column: Table_1.XLSX-20_MousePWAS_positive-Unnamed_12
Caption: a final data matrix of 3,368 proteins measured across 70 total samples (Figure 1, **Supplementary Tables 1**)  Click here for additional data file
Genes (14): ATP2A2, GAS7, RPS28, GPR37L1, MAP2, AGPAT3, ACTN4, ACAP2, ABR, NDUFV3, GPC1, VPS28, MTX3, SERBP1

Column: Table_1.XLSX-20_MousePWAS_positive-Unnamed_13
Caption: a final data matrix of 3,368 proteins measured across 70 total samples (Figure 1, **Supplementary Tables 1**)  Click here for additional data file
Genes (12): UQCRC1, CYB5R1, MTCH2, HADHB, DLAT, RAP1GDS1, DCLK1, CACNG2, APC, FARSB, RPL30, CTNNA2

Column: Table_1.XLSX-20_MousePWAS_positive-Unnamed_14
Caption: a final data matrix of 3,368 proteins measured across 70 total samples (Figure 1, **Supplementary Tables 1**)  Click here for additional data file
Genes (10): ACTN4, PPP1R13B, HIBADH, SLIRP, SH3GL1, GPHN, SLC25A11, RPL32, AHCYL2, PRKCE

Column: Table_1.XLSX-20_MousePWAS_positive-Unnamed_15
Caption: a final data matrix of 3,368 proteins measured across 70 total samples (Figure 1, **Supplementary Tables 1**)  Click here for additional data file
Genes (9): CASKIN1, ACTN1, CHL1, DECR1, AP2A1, FBXO41, NDUFS8, ELAVL2, SDHD

Column: Table_1.XLSX-20_MousePWAS_positive-Unnamed_16
Caption: a final data matrix of 3,368 proteins measured across 70 total samples (Figure 1, **Supplementary Tables 1**)  Click here for additional data file
Genes (8): PLS3, TMED10, TCEAL5, SHANK2, GABRG2, LYPLA1, CYC1, BDH1

Column: Table_1.XLSX-20_MousePWAS_positive-Unnamed_17
Caption: a final data matrix of 3,368 proteins measured across 70 total samples (Figure 1, **Supplementary Tables 1**)  Click here for additional data file
Genes (8): GRIA2, DLGAP2, ACTN2, GCSH, GSK3B, ARPP21, CREG2, EEA1

Column: Table_1.XLSX-20_MousePWAS_positive-Unnamed_18
Caption: a final data matrix of 3,368 proteins measured across 70 total samples (Figure 1, **Supplementary Tables 1**)  Click here for additional data file
Genes (7): SYNPO, LAMTOR2, DOCK3, NUDT21, ST13, RPS5, MAP2K4

Column: Table_1.XLSX-20_MousePWAS_positive-Unnamed_19
Caption: a final data matrix of 3,368 proteins measured across 70 total samples (Figure 1, **Supplementary Tables 1**)  Click here for additional data file
Genes (6): DNM1L, NDUFAB1, SLC25A4, SGIP1, PABPC4, NDRG2

Column: Table_1.XLSX-20_MousePWAS_positive-Unnamed_20
Caption: a final data matrix of 3,368 proteins measured across 70 total samples (Figure 1, **Supplementary Tables 1**)  Click here for additional data file
Genes (5): DMTN, PITPNA, PDHB, GPS1, TAGLN3

Column: Table_1.XLSX-20_MousePWAS_positive-Unnamed_21
Caption: a final data matrix of 3,368 proteins measured across 70 total samples (Figure 1, **Supplementary Tables 1**)  Click here for additional data file
Genes (5): PLCB1, IDH3A, TAGLN2, CS, SNAP25

Column: Table_1.XLSX-21_MousePWAS_negative-Unnamed_5
Caption: a final data matrix of 3,368 proteins measured across 70 total samples (Figure 1, **Supplementary Tables 1**)  Click here for additional data file
Genes (16): SEC22B, MAPK1, ADCY9, DPYSL2, ENTPD2, SF3B3, SRC, WDR37, HNRNPA2B1, SCAMP3, CAPNS1, TOM1, ALDOA, WDR1, GPD1, SCG5

Column: Table_1.XLSX-21_MousePWAS_negative-Unnamed_6
Caption: a final data matrix of 3,368 proteins measured across 70 total samples (Figure 1, **Supplementary Tables 1**)  Click here for additional data file
Genes (15): MDH1, RANGAP1, LTA4H, RAB10, MAP2K1, TUBB4A, ESD, PKIA, NPTX1, LDHB, GFAP, KIF2A, GSN, SGSM1, GGT7

Column: Table_1.XLSX-21_MousePWAS_negative-Unnamed_7
Caption: a final data matrix of 3,368 proteins measured across 70 total samples (Figure 1, **Supplementary Tables 1**)  Click here for additional data file
Genes (12): S100A6, AMPH, SNRNP200, GLO1, GAPDH, NPEPPS, TUBA4A, GNAS, BPNT1, PKM, WFS1, PSMC4

Column: Table_1.XLSX-21_MousePWAS_negative-Unnamed_8
Caption: a final data matrix of 3,368 proteins measured across 70 total samples (Figure 1, **Supplementary Tables 1**)  Click here for additional data file
Genes (10): UBA1, ENO1, FASN, PDXP, ACP1, CSRP1, PSMC6, ARF4, ISYNA1, SLC7A14

Column: Table_1.XLSX-21_MousePWAS_negative-Unnamed_9
Caption: a final data matrix of 3,368 proteins measured across 70 total samples (Figure 1, **Supplementary Tables 1**)  Click here for additional data file
Genes (9): ATP8A1, GMPR, EEF1A2, DBI, DDX5, GRHPR, PTP4A1, SELENBP1, EMC1

Column: Table_1.XLSX-21_MousePWAS_negative-Unnamed_10
Caption: a final data matrix of 3,368 proteins measured across 70 total samples (Figure 1, **Supplementary Tables 1**)  Click here for additional data file
Genes (8): TPI1, TRA2A, VCP, ALDH9A1, GIT1, PRDX1, PAFAH1B3, FBXO21

Column: Table_1.XLSX-21_MousePWAS_negative-Unnamed_11
Caption: a final data matrix of 3,368 proteins measured across 70 total samples (Figure 1, **Supplementary Tables 1**)  Click here for additional data file
Genes (8): RAB11FIP5, SCCPDH, SF3B5, S100B, RAP2A, ABHD14B, PSMB6, COX7A2

Column: Table_1.XLSX-21_MousePWAS_negative-Unnamed_12
Caption: a final data matrix of 3,368 proteins measured across 70 total samples (Figure 1, **Supplementary Tables 1**)  Click here for additional data file
Genes (6): PSMD6, WDR82, COMMD2, PKM, CRK, CDC50A

Column: Table_1.XLSX-21_MousePWAS_negative-Unnamed_13
Caption: a final data matrix of 3,368 proteins measured across 70 total samples (Figure 1, **Supplementary Tables 1**)  Click here for additional data file
Genes (6): CPE, LSAMP, BOLA2B, SSR1, CYB5B, PSMD8

Column: Table_1.XLSX-21_MousePWAS_negative-Unnamed_14
Caption: a final data matrix of 3,368 proteins measured across 70 total samples (Figure 1, **Supplementary Tables 1**)  Click here for additional data file
Genes (6): LGALSL, AGAP3, MAPK3, PGD, NSFL1C, STX6

Column: Table_1.XLSX-21_MousePWAS_negative-Unnamed_15
Caption: a final data matrix of 3,368 proteins measured across 70 total samples (Figure 1, **Supplementary Tables 1**)  Click here for additional data file
Genes (6): DGKG, SH3BGRL, PARK7, PLEC, PLXNB1, SACM1L

Column: Table_1.XLSX-21_MousePWAS_negative-Unnamed_16
Caption: a final data matrix of 3,368 proteins measured across 70 total samples (Figure 1, **Supplementary Tables 1**)  Click here for additional data file
Genes (6): ACTR3, PSMA6, SCRN1, RABGGTA, DAGLB, RAB1A

Column: Table_1.XLSX-22_HumanPWAS_positive-Unnamed_5
Caption: a final data matrix of 3,368 proteins measured across 70 total samples (Figure 1, **Supplementary Tables 1**)  Click here for additional data file
Genes (10): NARS1, PCP4L1, HADHA, DNM1L, IPO5, RPL13, NDUFS8, KHDRBS1, MYL12A, NHERF1

Column: Table_1.XLSX-22_HumanPWAS_positive-Unnamed_6
Caption: a final data matrix of 3,368 proteins measured across 70 total samples (Figure 1, **Supplementary Tables 1**)  Click here for additional data file
Genes (9): RPL10, PRKRA, NDUFAB1, HADHB, COL1A1, MGST3, HSPA12A, AP3D1, ENSA

Column: Table_1.XLSX-22_HumanPWAS_positive-Unnamed_7
Caption: a final data matrix of 3,368 proteins measured across 70 total samples (Figure 1, **Supplementary Tables 1**)  Click here for additional data file
Genes (8): RPLP0, ATP6V0C, TPM2, FTH1, GNB5, PALM, CPLX1, RPL4

Column: Table_1.XLSX-22_HumanPWAS_positive-Unnamed_8
Caption: a final data matrix of 3,368 proteins measured across 70 total samples (Figure 1, **Supplementary Tables 1**)  Click here for additional data file
Genes (8): TIMM44, MAP2, COL1A2, RPS3, PLS3, DCLK1, PPP2R1A, RPL3

Column: Table_1.XLSX-22_HumanPWAS_positive-Unnamed_9
Caption: a final data matrix of 3,368 proteins measured across 70 total samples (Figure 1, **Supplementary Tables 1**)  Click here for additional data file
Genes (7): RPL13A, OGN, MAP1B, ST13, ACTN4, VGF, RPS5

Column: Table_1.XLSX-22_HumanPWAS_positive-Unnamed_10
Caption: a final data matrix of 3,368 proteins measured across 70 total samples (Figure 1, **Supplementary Tables 1**)  Click here for additional data file
Genes (7): IDH3B, RAP1GDS1, MYL9, DMTN, RPL27A, GAS7, INF2

Column: Table_1.XLSX-22_HumanPWAS_positive-Unnamed_11
Caption: a final data matrix of 3,368 proteins measured across 70 total samples (Figure 1, **Supplementary Tables 1**)  Click here for additional data file
Genes (7): OSBPL1A, NCALD, AHCYL1, MYH11, EEA1, RPL5, DNAJC6

Column: Table_1.XLSX-22_HumanPWAS_positive-Unnamed_12
Caption: a final data matrix of 3,368 proteins measured across 70 total samples (Figure 1, **Supplementary Tables 1**)  Click here for additional data file
Genes (7): TAGLN2, CYRIB, AP2A1, RPL21, PPP2R5D, AAK1, TIMM8A

Column: Table_1.XLSX-22_HumanPWAS_positive-Unnamed_13
Caption: a final data matrix of 3,368 proteins measured across 70 total samples (Figure 1, **Supplementary Tables 1**)  Click here for additional data file
Genes (6): ACTA2, RPS9, SULT4A1, MAP7D1, CS, CALB1

Column: Table_1.XLSX-22_HumanPWAS_positive-Unnamed_14
Caption: a final data matrix of 3,368 proteins measured across 70 total samples (Figure 1, **Supplementary Tables 1**)  Click here for additional data file
Genes (6): TAGLN, SLC2A3, MTX2, TCEAL5, ACTR10, RPL34

Column: Table_1.XLSX-22_HumanPWAS_positive-Unnamed_15
Caption: a final data matrix of 3,368 proteins measured across 70 total samples (Figure 1, **Supplementary Tables 1**)  Click here for additional data file
Genes (6): MFN2, TCP11L1, RPS3A, COL14A1, COA6, ACTN1

Column: Table_1.XLSX-22_HumanPWAS_positive-Unnamed_16
Caption: a final data matrix of 3,368 proteins measured across 70 total samples (Figure 1, **Supplementary Tables 1**)  Click here for additional data file
Genes (5): RSU1, VAPB, ATP2A2, RPL26, CPLX2

Column: Table_1.XLSX-22_HumanPWAS_positive-Unnamed_17
Caption: a final data matrix of 3,368 proteins measured across 70 total samples (Figure 1, **Supplementary Tables 1**)  Click here for additional data file
Genes (5): RPS18, SYNPO, FERMT2, AKAP5, ATP1A1

Column: Table_1.XLSX-23_HumanPWAS_negative-Unnamed_5
Caption: a final data matrix of 3,368 proteins measured across 70 total samples (Figure 1, **Supplementary Tables 1**)  Click here for additional data file
Genes (11): C3, SELENBP1, DDX5, RAP2A, TPI1, MACROH2A1, COX7A2, PLXNB1, TUBB4A, ALDOA, FASN

Column: Table_1.XLSX-23_HumanPWAS_negative-Unnamed_6
Caption: a final data matrix of 3,368 proteins measured across 70 total samples (Figure 1, **Supplementary Tables 1**)  Click here for additional data file
Genes (6): CCK, EHD1, SH3BGRL, L1CAM, GSN, HNRNPA2B1

Column: Table_1.XLSX-24_Mergeomics_wKDA-Unnamed_1
Caption: a final data matrix of 3,368 proteins measured across 70 total samples (Figure 1, **Supplementary Tables 1**)  Click here for additional data file
Genes (96): AFTPH, RAPGEF4, ANLN, B2M, PRMT1, EPHA4, HIP1R, NCKAP1, PSD3, PENK, ENPP6, WDR47, MCU, CDS2, ANKS1B, ARF1, PAICS, NSF, YWHAZ, ANK2, EXOC5, SLC17A7, PPFIA2, LY6H, MAP2K4, ATP6V1B2, PDIA3, CNP, APPL1, GRIN2A, SLC8A1, SLC25A5, PRR7, ACTR3B, C1QC, OPA1, LINGO1, CPLX2, TUBA1B, ATP2B1, KCNMA1, SPTBN2, WDR7, SLC7A8, GIGYF2, YWHAG, OXR1, MATR3, AP1B1, TTC7B, RAB5C, GPM6B, SYT1, SEL1L, CNTFR, ARL6IP5, NRCAM, PPP1R14A, ERO1B, SLIRP, TTLL7, TRIM23, TRAPPC3, DLG4, CADM2, G3BP2, GABARAPL1, ATP1A1, HNRNPR, ARPC3, GAD2, GRM2, RAB3A, PDE1A, ADGRL3, PBRM1, DLG2, TMTC2, MOBP, GNB5, DYNLL2, ATP2B2, SH3BGRL, GNG7, PLP1, PTK2B, RTN3, CUL5, VPS51, EFHD2, HOMER1, ISCA1, ICAM5, SIRPA, LMO3, ERMN
